Paper: PMC5946082
Source: Rummagene, which extracts columns of genes from supplementary tables. Genes are given as human symbols even where the study used another organism, and not in the table's order.

Column: ACEL-17-e12758-s004.xlsx-Cluster_1-NAME
Caption: Information on proteins and pathways in each cluster (Figure 3a,c) is shown in Tables **S3**  Click here for additional data file
Genes (43): RPS6, COL18A1, RPL4, EIF3L, VCAN, MYO18A, CALU, RPL7, TRA2B, RPL10A, APCS, WASHC4, SRSF7, EPB41L2, MDK, RABL6, UBR4, NPM1, ACIN1, SRSF1, TTLL6, MASTL, AP3B1, DCN, NCAM1, RPL6, LUC7L2, HNRNPK, KCMF1, ZRANB2, GFUS, BGN, NUCLEOLIN, SRSF6, RPL36, SRGN, RPL3, PF4, UBE2O, RPL19, ATP5F1B, SPP2, ST6GAL1

Column: ACEL-17-e12758-s004.xlsx-Cluster_2-NAME
Caption: Information on proteins and pathways in each cluster (Figure 3a,c) is shown in Tables **S3**  Click here for additional data file
Genes (36): THRAP3, PDGFB, AP3D1, SULF2, DEK, SUB1, HLA-B, ARPC3, EIF3A, H1-3, H1-0, SRSF2, HDGFL2, SRSF4, GAPVD1, AGRN, CSRP1, SLPI, NAPG, SMG8, DNAJB11, H1-5, CCN2, WNK1, ACY1, TJP2, AMY1A, TPM4, BHMT, S100A13, RPL15, TRIP10, CES1, EPX, KIAA0513, H2AC4

Column: ACEL-17-e12758-s004.xlsx-Cluster_3-NAME
Caption: Information on proteins and pathways in each cluster (Figure 3a,c) is shown in Tables **S3**  Click here for additional data file
Genes (15): SDC4, DYNLL1, PPIB, ASPN, RPLP2, ERH, RPL17, PPBP, RPS5, RPLP0, TFPI, CBX3, PROZ, APP, AHSG

Column: ACEL-17-e12758-s004.xlsx-Cluster_4-NAME
Caption: Information on proteins and pathways in each cluster (Figure 3a,c) is shown in Tables **S3**  Click here for additional data file
Genes (13): ARPC4, ACTN1, CALD1, SEPTIN11, RNF11, FBN1, HLA-A, MUC2, HLA-B, GRAP2, CFP, TMSB4X, FBLN2

Column: ACEL-17-e12758-s004.xlsx-Cluster_5-NAME
Caption: Information on proteins and pathways in each cluster (Figure 3a,c) is shown in Tables **S3**  Click here for additional data file
Genes (6): PRAM1, TGM3, HNRNPH1, ACLY, GLUL, AP3B2

Column: ACEL-17-e12758-s005.xlsx-Cluster_1-NAME
Caption: proteins and pathways in each cluster (Figure 3a,c) is shown in Tables S3 and **S4**  Click here for additional data file
Genes (281): FERMT3, ITGA6, STX12, ACTB, GNAI3, PTTG1IP, ICAM3, CD34, RAC1, NCOR2, ACHE, SLC6A1, RFFL, TTYH3, TLN1, STXBP2, STMN1, HLA-A, TYROBP, LGALS3BP, ANO6, TSPAN9, CD47, HBB, SRI, SLC44A2, AQP1, ITGB3, GNB1, ITGA1, VPS37C, SMIM1, ATP6V0D1, PSTPIP2, NPTN, CLCA1, FLNA, ODAD2, ARHGDIB, SPN, HCLS1, PECAM1, STX4, GMFG, ANXA3, WDFY1, CD177, SVEP1, CD6, ANXA6, HLA-F, HSD17B11, DAB2, ESAM, STEAP3, CASP3, SLC12A6, ATP6V0A1, ITGA4, SELP, RAB10, AHSP, HBA1, CFL1, TMEM9, ARPC1B, KRAS, GNGT1, FSTL1, CAMP, HEG1, LRP1, CHP1, VSIR, CAT, FRMPD1, TSPAN14, WDR1, TPM1, MTPN, VPS8, JAM3, GRB2, ERMAP, HSPG2, DOK2, CA4, RAB27A, ITGB1, CYBRD1, STX3, TUBA8, CMTM5, SLC43A3, TSPAN18, CD59, CHMP4A, VAMP3, SPTA1, GNG5, RAB32, ARHGAP18, ILK, FHOD1, ATP2A3, CYBA, CD58, LIMS1, ADAM17, SLC7A1, SLC7A5, KIF2A, MME, UBASH3B, SERINC1, ANK1, LY75, FABP4, PFN1, GRAP2, PROSER2, PTPRA, ALOX5AP, GNG2, RALA, FCER1G, STX11, LCK, SHANK3, GOLGA7, GNG12, MUC17, RAP2B, RAC2, LAMP1, STAT3, RAB35, SLC44A1, YES1, PRKCA, RAB11B, ITGAM, RELN, CD247, RDX, VWF, SPTB, CD53, MUC2, GP1BB, VAMP8, DAAM1, FCN1, RASA3, EHD1, FBLN2, DNAJB2, SIGLEC5, RSU1, CORO1C, M6PR, SLC29A1, BST2, LRRC25, CD2, CSK, TMSB4X, BSG, ADCY5, HLA-DRB1, CD82, SLC3A2, STOM, COL6A1, F13A1, ACTC1, TNS1, ICAM1, BCAM, RAP1A, CD9, ANGPT1, LYN, RRAS, SLC1A5, LASP1, ANXA11, NHERF2, TBC1D10B, RALB, RABEP1, ANPEP, SLC16A3, PTPRC, PARVB, RNF11, GNAQ, MSN, CD38, JAM2, SLC14A1, CDC42, CLDN5, ENPP4, EMILIN1, ATP7A, MVP, HLA-G, POTEJ, GYPA, ECE1, SPSB4, RAB8B, RAB1B, RAP1B, FAS, SLC2A3, HLA-B, SLC38A5, GNAO1, SLC2A1, F11R, NT5E, TRPC6, ARRB1, CD48, LMBRD2, MFGE8, SNCA, ARF3, EPB42, TBXAS1, SNAP23, PLVAP, ATP11B, ATP8A1, SPRYD7, VPS28, RAB27B, SRC, FHL1, ICAM2, HLA-C, CLIC4, FBN1, WASF3, ITGA2B, GNB2, COTL1, HMBS, USP8, STUB1, CD63, CD81, GNB4, RAB4A, PKHD1L1, SUSD3, CD151, LHFPL2, TMEM106B, ATP1A1, GYPC, SLC12A7, SLC4A1, ARPC4, VPS37B, CYBB, GNAI2, GLIPR2, ITGB2, FLOT2, CD36, ANXA7, FLOT1, CD37, ACE, EVL, TSG101, ITGA2, STX7

Column: ACEL-17-e12758-s005.xlsx-Cluster_2-NAME
Caption: proteins and pathways in each cluster (Figure 3a,c) is shown in Tables S3 and **S4**  Click here for additional data file
Genes (65): SFT2D2, C1S, TGFB1, CHMP2B, OIT3, CD44, COL6A2, TLNRD1, H3C1, MMRN1, SSC5D, COL6A3, PRAM1, HLA-A, VCP, GOLM1, EPS8, NID1, FCGR3A, GP1BA, REEP5, MAN2A1, RAB9A, LTBP1, ENG, HK3, SPTBN1, ADAMDEC1, GPRC5C, MBL2, COMMD7, SLC38A10, BASP1, SLC2A2, PLSCR1, EVI2B, TTN, LNPEP, B3GNT2, CA1, TNC, AP3B2, FMNL1, PSMB9, PLA2G2A, SDCBP, MGAT3, ACTN3, FCN2, SAA1, GALNT7, PTPRB, MARCKS, VASN, FN1, CNOT1, ECM1, JCHAIN, RHBDF2, PAPLN, ALDH1A1, C1QA, C1R, QSOX2, ACLY

Column: ACEL-17-e12758-s005.xlsx-Cluster_3-NAME
Caption: proteins and pathways in each cluster (Figure 3a,c) is shown in Tables S3 and **S4**  Click here for additional data file
Genes (116): IDE, PAM, ANP32E, IGF2, IGFBP4, CRABP2, TXN, SERPINB7, LGALS3, ANP32A, LYPD5, RPS19, PROS1, PSMD6, CPN1, PLIN1, CALML5, SETSIP, IGF1, HSPA5, SERPINB2, AXL, C1orf56, ANXA8, DSC1, IGFBP3, PYCARD, PDIA4, RPS4X, SPRR2D, MGP, PDAP1, RPL26, PPP1CB, SYNCRIP, RPL5, PKP3, PTGES3, PKP1, MATR3, NEU2, PGAM1, IL36RN, S100A9, XRCC6, P4HB, S100A8, LGALS7, HNRNPC, CPN2, EEF1D, HPSE, PPL, NACA, DSP, F7, TYMP, JUP, IVL, RPLP1, HLA-A, RPS16, CAND1, EVPL, TRIM29, RPL11, TREX2, HSPA2, ARMH4, FLNB, EIF4G1, PRKAA1, DDX3X, VEGFC, EIF2S3, LMNA, RPS28, CASP14, ST13, FABP5, HSP90AB1, DSG1, USP15, DSC2, G3BP1, DDX17, S100A11, SERPINA12, MINPP1, PPP1R7, F2, HMOX1, ECM2, ARG1, ANXA2, SOD3, CSTA, DNAJC3, RACK1, RNH1, TGM1, PRKCSH, DSC3, LMNB1, NARS1, IGFBP5, BZW1, DYNC1H1, TGM3, HSPB1, EPPK1, HDGF, ALDOB, GLTP, CKAP4, EEF2

Column: ACEL-17-e12758-s005.xlsx-Cluster_4-NAME
Caption: proteins and pathways in each cluster (Figure 3a,c) is shown in Tables S3 and **S4**  Click here for additional data file
Genes (68): CSTB, RPL3, PBXIP1, PGM2, NAP1L1, RPL23, UBR4, LDHA, PSMD2, ST6GAL1, RPLP2, ALDH9A1, APCS, NOP56, RPL6, EIF3D, RPL7, RPL4, ABCF1, RPL13, VPS26B, MYH15, EIF2S2, GFUS, CBX3, RPS6, ERH, PLS3, NPM1, FKBP15, TFPI, MYH9, DYNLL1, ASPH, S100A10, PSMC3, UBE2O, EIF5A, PLXNA4, KCMF1, EIF3L, MYL6, MYL12B, RPS12, PRDX1, AHNAK, ATP5F1B, RPS5, HMGB1, PDGFA, RPLP0, ZRANB2, SDC4, RPL17, VTN, SNRPD2, RPL19, TPI1, ASPN, COPS6, TMED8, PPIB, APP, PPBP, EPB41L2, RPL36, MYO18A, LUC7L2

Column: ACEL-17-e12758-s005.xlsx-Cluster_5-NAME
Caption: proteins and pathways in each cluster (Figure 3a,c) is shown in Tables S3 and **S4**  Click here for additional data file
Genes (30): HSP90AA1, SERPINB5, MIA3, SPARCL1, S100A7, CALML3, SPRR1A, APLP2, WFDC12, SERPINB3, FGFR1, PROC, CHGB, HSP90B1, SERPINA10, AHSG, SERPINB4, SFN, PTMA, IGFBP1, CHGA, HMGB2, F10, PROZ, F9, RPS18, CALR, GAS6, PLEC, NAP1L4

Column: ACEL-17-e12758-s005.xlsx-Cluster_6-NAME
Caption: proteins and pathways in each cluster (Figure 3a,c) is shown in Tables S3 and **S4**  Click here for additional data file
Genes (8): TRA2B, TTLL6, SPP2, PF4V1, SRSF7, SRGN, RPL10A, PF4
